Paper: PMC8934364
Source: Rummagene, which extracts columns of genes from supplementary tables. Genes are given as human symbols even where the study used another organism, and not in the table's order.

Column: 41598_2022_8534_MOESM7_ESM.xlsx-TAC_Vh_vs_SHAM_Vh_substrates-Kinase_Gene_Name
Caption: which regulates retention of the enzyme in the plasma membrane42, among other targets (Table **S6**)  Supplementary Information 7
Genes (244): ABL1 ACTR2 ACVR2B AKT1 AKT2 AKT3 ARAF ATM ATR AURKA AURKB AURKC BCKDK BLK BMX BRAF BTK CAMK1 CAMK1D CAMK2A CAMK2B CAMK2D CAMK2G CAMK4 CDC42BPA CDC42BPB CDC7 CDK1 CDK14 CDK16 CDK2 CDK3 CDK4 CDK5 CDK6 CDK7 CDK9 CHEK1 CHEK2 CHUK CILK1 CLK1 CLK2 CLK4 CSF1R CSK CSNK1A1 CSNK1D CSNK1E CSNK1G1 CSNK1G2 CSNK1G3 CSNK2A1 CSNK2A2 CSNK2B DAPK1 DAPK2 DAPK3 DMPK DYRK1A DYRK2 DYRK3 EEF2K EGFR EIF2AK2 EPHA1 EPHA2 EPHA3 EPHA4 EPHA5 EPHA6 EPHA7 EPHA8 EPHB1 EPHB2 EPHB3 ERBB2 ERBB3 FGR FLT1 FYN GRK1 GRK2 GRK3 GRK4 GRK5 GRK6 GRK7 GSK3A GSK3B HCK HIPK1 HIPK2 IKBKB IKBKE ILK INSR IRAK1 ITK JAK2 KDR LATS1 LATS2 LCK LIMK1 LIMK2 LMTK2 LRRK2 LYN MAK MAP2K1 MAP2K2 MAP2K3 MAP2K4 MAP2K5 MAP2K6 MAP2K7 MAP3K1 MAP3K11 MAP3K2 MAP3K5 MAP3K6 MAP3K7 MAP3K8 MAP4K4 MAP4K5 MAPK1 MAPK10 MAPK11 MAPK12 MAPK13 MAPK14 MAPK15 MAPK3 MAPK7 MAPK8 MAPK9 MAPKAPK2 MAPKAPK3 MAPKAPK5 MARK1 MARK2 MARK3 MARK4 MATK MET MKNK1 MKNK2 MOK MOS MST1R MTOR MYLK NEK1 NEK2 NEK6 NLK NTRK2 PAK1 PAK2 PAK3 PAK4 PAK5 PAK6 PBK PDGFRB PDK1 PDK2 PDK3 PDK4 PDPK1 PIKFYVE PIM1 PIM2 PIM3 PKD1 PKD2 PKM PKN1 PLK1 PLK2 PLK3 PLK4 PRKAA1 PRKAA2 PRKACA PRKACB PRKACG PRKCA PRKCB PRKCD PRKCE PRKCG PRKCH PRKCI PRKCQ PRKCZ PRKD1 PRKD2 PRKDC PRKG1 PRKG2 PTK6 RAF1 RET ROCK1 ROCK2 RPS6KA1 RPS6KA2 RPS6KA3 RPS6KA5 RPS6KB1 RPS6KB2 SGK1 SGK2 SGK3 SLK SMG1 SRC SRRM1 STK10 STK11 STK25 STK26 STK3 STK38 STK38L STK39 SYK TBK1 TEC TESK1 TGFBR2 TLK1 TLK2 TTK TXK TYK2 UHMK1 ULK3 VRK1 WNK1 WNK2 YES1

Column: 41598_2022_8534_MOESM7_ESM.xlsx-TAC_Vh_vs_SHAM_Vh_substrates-Substrate_Gene_Name
Caption: which regulates retention of the enzyme in the plasma membrane42, among other targets (Table **S6**)  Supplementary Information 7
Genes (636): ABCF1 ABI1 ABL2 ABLIM1 ACACA ACACB ACE ACLY ADAM17 ADCY6 ADD1 ADD2 ADD3 AIFM1 AKAP12 AKAP13 AKT1 AKT1S1 AKT2 ALYREF AMOT AMOTL2 ANKRD17 ANKRD28 APBA1 APC APEX1 API5 ARAF ARFGAP3 ARFGEF2 ARHGAP17 ARHGAP21 ARHGAP29 ARHGEF12 ARHGEF6 ARHGEF7 ARID1A ARNT ARRB1 ARVCF ASAP1 ATF2 ATF7 ATP5F1C ATRX ATXN1 ATXN2 AXIN1 BAD BAG3 BCKDHA BCKDK BCL9 BCL9L BCLAF1 BCOR BIN1 BLVRA BRAF BRAP BRD4 BRF1 C5AR1 CACNB2 CAD CAMK2D CAMK2G CAMKK2 CAMSAP2 CANX CARHSP1 CAV2 CBX1 CBX3 CCDC6 CCM2 CCND2 CCNK CCNT2 CD2AP CD2BP2 CDC23 CDC26 CDC37 CDC42EP1 CDK13 CDK16 CDK9 CDKN1B CFL1 CHD4 CHMP2B CHRM2 CIC CLASP1 CLASP2 CLIP1 CLTC COPS3 CREB1 CRIP2 CRTC2 CRYAB CSNK1D CSNK1E CSNK2B CTNNA1 CTNNA3 CTNNB1 CTNND1 CTR9 CTTN DAAM2 DAP DAPK1 DAPK2 DBN1 DCK DDX24 DEK DES DIDO1 DKC1 DMD DMWD DNAJC5 DNM1L DOK1 DPYSL2 DPYSL3 DSP DSTN DTD1 DYNC1H1 DYNC1I2 DYNC1LI1 DYNC1LI2 E2F6 EEF1B2 EEF1D EEF2K EFHD2 EGFR EIF2B5 EIF2S2 EIF3A EIF3B EIF3C EIF4B EIF4E EIF4EBP1 EIF4ENIF1 EIF4G1 EIF5B EIF6 EML3 ENO1 EPB41L1 EPB41L2 EPB41L3 EPHA2 EPS15L1 EPS8 ERC1 ERCC5 ERRFI1 ETHE1 ETV6 F11R FADD FAF1 FBN1 FBXO4 FGA FHOD1 FLNA FLNC FNIP1 FOXO1 FOXO3 FRMD8 FRY FSCN1 FXR1 FXYD1 FYN G3BP2 GAB2 GAPDH GFPT1 GGA1 GJA1 GLYR1 GOLGA4 GOLPH3 GPS1 GRB10 GRB14 GSK3A GSK3B GTF2F2 GYS1 H1-3 H1-4 HDAC1 HDAC2 HDAC4 HDAC7 HDLBP HMGN1 HNRNPA0 HNRNPA1 HNRNPC HNRNPD HNRNPK HNRNPU HNRNPUL1 HSF1 HSP90AA1 HSP90AB1 HSP90B1 HSPA4 HSPB1 HSPB6 HSPB8 HSPD1 HUWE1 IFIH1 IGF2R IKBKB ILF3 INTS1 IQSEC1 IRF3 IRS1 IRS2 ISCU ITIH2 ITSN1 IVNS1ABP IWS1 JAK2 JPH1 JUN JUP KCNB1 KCNH2 KCNQ1 KIF1C KLC2 KSR1 LARP1 LARP4B LBR LCP1 LEO1 LIG3 LIMK1 LIN52 LIPE LLGL2 LMNA LMNB1 LMTK2 LPAR1 LRBA LSP1 LYN MAF1 MAP1B MAP2 MAP2K2 MAP2K4 MAP3K1 MAP3K2 MAP3K5 MAP3K7 MAP3K8 MAP4 MAP4K2 MAP4K5 MAPK1 MAPK14 MAPK3 MAPK8IP3 MAPKAP1 MAPRE1 MAPRE3 MAPT MARCKS MARCKSL1 MARK2 MATR3 MAVS MAX MBD3 MCM2 MCM4 MCRIP1 MDH1 MECOM MEF2A MEF2C MEF2D MEIS1 MIA3 MICALL1 MINK1 MKNK1 MLXIPL MSN MTA1 MTA2 MTDH MTMR1 MTMR2 MTOR MYBPC3 MYH9 MYL2 MYLK MYO18A NAB2 NAGK NAP1L4 NCBP1 NCK1 NCOA3 NCOA5 NCOR1 NCOR2 NDRG1 NDRG2 NEDD4L NEK1 NES NF1 NF2 NFKB2 NHERF1 NMT1 NOLC1 NOP56 NOS3 NPM1 NR3C1 NSFL1C NUCKS1 NUDC NUMB NUP107 OCIAD1 OPTN OSBP OSBPL11 OXSR1 PA2G4 PABIR1 PACS1 PACSIN2 PAK2 PAK4 PALLD PARN PARVA PATL1 PCM1 PCYT1A PDCD4 PDCD5 PDCL PDE3A PDE4A PDE4D PDE7B PDE8A PDHA1 PDIA6 PDPK1 PEA15 PEBP1 PECAM1 PFKFB2 PGAM1 PGK1 PGM2L1 PHB2 PHKA2 PHKB PHLDB1 PI4K2A PIAS1 PIK3C2A PIP5K1C PKD2 PKM PKN2 PLA2G4A PLCB3 PLCG1 PLEK PLEKHA2 PLN PML POLD3 POLR2A PPIG PPM1J PPP1R12A PPP1R13L PPP1R14A PPP1R1A PPP1R2 PPP1R3A PPP1R3C PPP1R7 PPP2R5A PRKAA1 PRKAA2 PRKAB1 PRKAB2 PRKACA PRKAG2 PRKAR1A PRKAR2A PRKAR2B PRKCA PRKCD PRKCE PRKCH PRKCQ PRKD1 PRKD2 PRKRA PRPF31 PSMC3 PSMC4 PSMD11 PSMD9 PSMF1 PTK2 PTK2B PTPN12 PTS PTTG1 PURB PXN PYGB PYGM RAB3IP RABEP1 RAF1 RALBP1 RALGAPA2 RALY RANBP10 RANBP2 RANBP3 RANGAP1 RAPGEF2 RASGRF2 RASGRP2 RB1 RBBP6 RBL2 RBM10 RBM14 RBM15 RBM17 RBM39 RCC1 RCSD1 REM1 RGL3 RICTOR RIPK2 ROCK2 RPLP1 RPS2 RPS3 RPS6 RPS6KA3 RPS6KA4 RPS6KA5 RPTOR RRAD RRAS2 RRP15 RTKN RTN4 RUSC2 RYR2 S100A13 SAFB SBF1 SCN5A SCRIB SERBP1 SGK3 SGTA SH3GL1 SH3KBP1 SIRT1 SIRT2 SLAIN2 SLC12A2 SLC12A7 SLC25A4 SLC2A4 SLC4A1 SLC9A1 SLK SMAD2 SMAD3 SMC3 SMG6 SNAP23 SNAPIN SND1 SNTA1 SNTB1 SNW1 SNX1 SNX17 SNX2 SON SORBS1 SORBS3 SORT1 SOS1 SPAG9 SPHK2 SPTBN1 SQSTM1 SRF SRRM1 SRRM2 SSH1 STARD10 STAT3 STAT5A STIM1 STK10 STK11 STK11IP STK39 STMN1 STRN3 STX4 STX6 STXBP4 SUDS3 SUMO1 SUN2 SUPT5H SUPT6H SVIL SYN1 TACC1 TAF12 TAGLN2 TALDO1 TAOK1 TARDBP TAX1BP1 TBC1D1 TBC1D25 TBC1D4 TCAP TCEA1 TERF2 TERF2IP TFPT TGFB1I1 TH THRAP3 TIAM1 TJP1 TJP2 TNIK TNNI3 TOR1AIP1 TPD52 TPD52L1 TPM1 TPPP TPR TRA2B TRIM28 TRIM3 TRIP12 TRPC6 TSC1 TSC2 TTN U2AF2 UBA1 UBAP2L UBXN1 UIMC1 ULK1 ULK3 UPF1 USP10 USP16 USP20 USP39 USP8 UVRAG VAMP3 VAMP4 VASP VCL VCP VDAC1 VIM WDR48 WDR77 WFS1 WIPF1 WNK1 WNK4 WRNIP1 WWTR1 YAP1 YBX1 YES1 YWHAZ ZBTB7A ZC3H14 ZC3HC1 ZEB1 ZFP36L1 ZFYVE16 ZYX

Column: 41598_2022_8534_MOESM7_ESM.xlsx-SHAM_Tr_vs_SHAM_Vh_substrates-Kinase_Gene_Name
Caption: which regulates retention of the enzyme in the plasma membrane42, among other targets (Table **S6**)  Supplementary Information 7
Genes (243): ABL1 ACTR2 ACVR2B AKT1 AKT2 AKT3 ARAF ATM ATR AURKA AURKB AURKC BCKDK BLK BMX BRAF BTK CAMK1 CAMK1D CAMK2A CAMK2B CAMK2D CAMK2G CAMK4 CDC42BPA CDC42BPB CDC7 CDK1 CDK14 CDK16 CDK2 CDK3 CDK4 CDK5 CDK6 CDK7 CDK9 CHEK1 CHEK2 CHUK CILK1 CLK1 CLK2 CLK3 CLK4 CSF1R CSNK1A1 CSNK1D CSNK1E CSNK1G1 CSNK1G2 CSNK1G3 CSNK2A1 CSNK2A2 CSNK2B DAPK1 DAPK2 DAPK3 DMPK DYRK1A DYRK2 DYRK3 EEF2K EGFR EIF2AK2 EPHA1 EPHA2 EPHA3 EPHA4 EPHA5 EPHA6 EPHA7 EPHA8 EPHB1 EPHB2 EPHB3 ERBB2 ERBB3 ERBB4 FGR FLT1 FYN GRK1 GRK2 GRK3 GRK4 GRK5 GRK6 GRK7 GSK3A GSK3B HCK HIPK1 HIPK2 IKBKB IKBKE ILK INSR IRAK1 ITK JAK2 JAK3 KDR LATS1 LATS2 LCK LIMK1 LIMK2 LMTK2 LRRK2 LYN MAK MAP2K1 MAP2K2 MAP2K3 MAP2K4 MAP2K5 MAP2K6 MAP2K7 MAP3K1 MAP3K2 MAP3K5 MAP3K6 MAP3K7 MAP3K8 MAP4K4 MAP4K5 MAPK1 MAPK10 MAPK11 MAPK12 MAPK13 MAPK14 MAPK15 MAPK3 MAPK6 MAPK7 MAPK8 MAPK9 MAPKAPK2 MAPKAPK3 MAPKAPK5 MARK1 MARK2 MARK3 MARK4 MATK MET MKNK1 MKNK2 MOK MST1R MTOR MYLK NEK1 NEK2 NEK6 NLK NTRK2 PAK1 PAK2 PAK3 PAK4 PAK5 PAK6 PBK PDGFRB PDK1 PDK2 PDK3 PDK4 PDPK1 PIKFYVE PIM1 PIM2 PIM3 PKD1 PKD2 PKN1 PLK1 PLK2 PLK3 PLK4 PRKAA1 PRKAA2 PRKACA PRKACB PRKACG PRKCA PRKCB PRKCD PRKCE PRKCG PRKCH PRKCI PRKCQ PRKCZ PRKD1 PRKD2 PRKDC PRKG1 PRKG2 PTK6 RAF1 RET ROCK1 ROCK2 RPS6KA1 RPS6KA2 RPS6KA3 RPS6KA5 RPS6KB1 RPS6KB2 SGK1 SGK2 SGK3 SLK SMG1 SRC SRRM1 STK10 STK11 STK25 STK26 STK3 STK38 STK38L STK39 SYK TBK1 TEC TESK1 TGFBR2 TLK1 TLK2 TTK TXK TYK2 UHMK1 VRK1 WNK1 WNK2 YES1

Column: 41598_2022_8534_MOESM7_ESM.xlsx-SHAM_Tr_vs_SHAM_Vh_substrates-Substrate_Gene_Name
Caption: which regulates retention of the enzyme in the plasma membrane42, among other targets (Table **S6**)  Supplementary Information 7
Genes (608): ABCF1 ABI1 ABL2 ABLIM1 ACACA ACACB ACE ACLY ADAM17 ADCY6 ADD1 ADD2 ADD3 AIFM1 AKAP12 AKAP13 AKT1 AKT1S1 AKT2 ALYREF AMOTL2 ANKRD17 ANKRD28 APBA1 APC APEX1 API5 ARAF ARFGAP3 ARFGEF2 ARHGAP17 ARHGEF12 ARHGEF6 ARHGEF7 ARID1A ARNT ARRB1 ARVCF ASAP1 ATP5F1C ATRX ATXN1 ATXN2 AXIN1 BAD BAG3 BCKDHA BCKDK BCL9 BCL9L BCLAF1 BCOR BCR BIN1 BLVRA BRAF BRAP BRD4 BRF1 C5AR1 CACNB2 CAD CAMK2D CAMSAP2 CANX CARHSP1 CBX1 CBX3 CCDC6 CCM2 CCNK CCNT2 CD2AP CD2BP2 CDC23 CDC26 CDC37 CDC42EP1 CDK13 CDK16 CDK9 CDKN1B CFL1 CHD4 CHMP2B CHRM2 CIC CLASP1 CLASP2 CLIP1 CLK3 CLTC COPS3 CREB1 CRIP2 CRTC2 CRYAB CSNK1D CSNK1E CSNK2B CTNNA1 CTNNA3 CTNNB1 CTNND1 CTR9 CTTN DAAM2 DAP DBN1 DCK DDX24 DEK DES DIDO1 DKC1 DMD DMWD DNAJC5 DNM1L DOK1 DOP1B DPYSL2 DPYSL3 DSP DSTN DTD1 DYNC1H1 DYNC1I2 DYNC1LI1 DYNC1LI2 E2F6 EEF1B2 EEF1D EEF2K EFHD2 EGFR EIF2B5 EIF2S2 EIF3B EIF3C EIF4B EIF4E EIF4EBP1 EIF4ENIF1 EIF4G1 EIF5B EIF6 EML3 ENO1 EPB41L1 EPB41L2 EPS15L1 EPS8 ERC1 ERCC5 ERRFI1 ETHE1 ETV6 EVPL F11R FADD FAF1 FBN1 FBXO4 FGA FHOD1 FLNA FLNC FNIP1 FOXO3 FRMD8 FRY FXYD1 FYN G3BP2 GAB2 GAPDH GFPT1 GIT2 GJA1 GNG12 GOLGA4 GOLPH3 GPS1 GRB10 GRB14 GSK3A GSK3B GTF2F2 GYS1 H1-3 H1-4 HDAC1 HDAC2 HDAC4 HDAC7 HDLBP HMGN1 HNRNPA0 HNRNPA1 HNRNPC HNRNPD HNRNPK HNRNPU HNRNPUL1 HSF1 HSP90AA1 HSP90AB1 HSPA4 HSPB1 HSPB6 HSPB8 HSPD1 HUWE1 IFIH1 IGF2R IKBKB ILF3 IQGAP2 IQSEC1 IRF3 IRS1 IRS2 ISCU ITIH2 ITSN1 IVNS1ABP IWS1 JAK2 JPH1 JUN JUP KCNB1 KCNH2 KCNQ1 KCTD10 KLC2 KLF3 KSR1 LARP1 LARP4B LASP1 LBR LCP1 LEO1 LIG3 LIN52 LIPE LLGL2 LMNA LMTK2 LRBA LSP1 LYN MAP1B MAP2 MAP2K2 MAP2K4 MAP3K1 MAP3K11 MAP3K2 MAP3K5 MAP3K7 MAP3K8 MAP4 MAP4K2 MAP4K5 MAPK1 MAPK14 MAPK3 MAPK8IP3 MAPKAP1 MAPRE1 MAPT MARCKS MARCKSL1 MARK2 MATR3 MAVS MAX MBD3 MCM2 MCM4 MCRIP1 MDH1 MECOM MEF2A MEF2C MEF2D MEIS1 MIA3 MICALL1 MID1 MINK1 MKNK1 MLXIPL MNAT1 MSN MTA1 MTA2 MTDH MTMR1 MTMR2 MTOR MYBPC3 MYH9 MYL2 MYLK MYO18A NAGK NAP1L4 NCBP1 NCK1 NCK2 NCOA3 NCOA5 NCOR1 NCOR2 NDRG1 NDRG2 NEDD4L NEK1 NES NF1 NF2 NFKB2 NHERF1 NMT1 NOLC1 NOP56 NOS3 NPM1 NR3C1 NSFL1C NUCKS1 NUDC NUMB NUP107 OCIAD1 OPTN OSBP OSBPL11 OXSR1 PA2G4 PABIR1 PACS1 PACSIN2 PAK2 PAK4 PALLD PARN PARVA PATL1 PCM1 PCYT1A PDAP1 PDCD4 PDCD5 PDE3A PDE4A PDE4D PDE8A PDHA1 PDPK1 PEA15 PEBP1 PECAM1 PFKFB2 PGK1 PGM2L1 PHB2 PHKA2 PHKB PHLDB1 PI4K2A PIAS1 PIK3C2A PIP5K1C PKD2 PKM PKN2 PLA2G4A PLCB3 PLCG1 PLEK PLEKHA2 PLN PML POLD3 POLR2A PPIG PPM1J PPP1R13L PPP1R14A PPP1R1A PPP1R2 PPP1R3A PPP1R3C PPP1R7 PRKAA1 PRKAA2 PRKAB1 PRKAB2 PRKACA PRKAG2 PRKAR1A PRKAR2A PRKAR2B PRKCA PRKCD PRKCE PRKCH PRKCQ PRKD1 PRKD2 PRKRA PRPF3 PSMC3 PSMD11 PSMD9 PSMF1 PTK2B PTPN12 PTS PTTG1 PURB PXN PYGB PYGM RAB3IP RABEP1 RAD9A RAF1 RALBP1 RALGAPA2 RALY RANBP10 RANBP2 RANBP3 RANGAP1 RAPGEF2 RASGRF2 RASGRP2 RB1 RBBP6 RBM10 RBM14 RBM15 RBM39 RCC1 RCSD1 REM1 RGL3 RICTOR RIPK2 RNMT ROCK2 RPLP1 RPS2 RPS27 RPS3 RPS6 RPS6KA3 RPS6KA4 RPS6KB1 RPTOR RRAD RRAS2 RRP15 RTKN RTN4 RUSC2 RYR2 S100A13 SBF1 SCN5A SERBP1 SGK3 SGTA SH3GL1 SH3KBP1 SIN3A SIRT1 SIRT2 SLAIN2 SLC12A7 SLC25A4 SLC2A4 SLC4A1 SLC9A1 SLK SMAD2 SMAD3 SMC3 SMG6 SNAP23 SNAPIN SND1 SNTA1 SNTB1 SNW1 SNX1 SNX17 SNX2 SON SORBS1 SORT1 SOS1 SPAG9 SPAST SPHK2 SPTBN1 SQSTM1 SRF SRRM1 SRRM2 SSH1 STARD10 STAT3 STAT5A STIM1 STK10 STK11 STK11IP STK39 STMN1 STRN3 STX4 STXBP4 SUDS3 SUMO1 SUN2 SUPT5H SUPT6H SVIL SYN1 TACC1 TAF12 TAGLN2 TALDO1 TAOK1 TARDBP TBC1D1 TBC1D25 TBC1D4 TCAP TCEA1 TERF2 TERF2IP TFPT TGFB1I1 TH THRAP3 TIAM1 TJP1 TJP2 TNIK TNNI3 TOR1AIP1 TPD52 TPD52L1 TPM1 TPPP TPR TRA2B TRIM28 TRIM3 TRIP12 TSC1 TSC2 TTN TTYH3 U2AF2 UBA1 UBAP2L UBXN1 UIMC1 ULK1 UPF1 USP10 USP16 USP20 USP39 USP8 UVRAG VAMP3 VAMP4 VASP VCL VCP VDAC1 VIM WDR48 WDR77 WFS1 WIPF1 WNK1 WNK4 WRNIP1 WWTR1 YAP1 YBX1 YWHAZ ZBTB7A ZC3H14 ZC3HC1 ZFP36L1 ZYX

Column: 41598_2022_8534_MOESM7_ESM.xlsx-TAC_Tr_vs_TAC_Vh_substrates-Kinase_Gene_Name
Caption: which regulates retention of the enzyme in the plasma membrane42, among other targets (Table **S6**)  Supplementary Information 7
Genes (259): ABL1 ABL2 ACTR2 ACVR2B AKT1 AKT2 AKT3 ALK ARAF ATM ATR AURKA AURKB AURKC BCKDK BLK BMX BRAF BTK CAMK1 CAMK1D CAMK1G CAMK2A CAMK2B CAMK2D CAMK2G CAMK4 CDC42BPA CDC42BPB CDC7 CDK1 CDK14 CDK16 CDK2 CDK3 CDK4 CDK5 CDK6 CDK7 CDK9 CHEK1 CHEK2 CHUK CILK1 CLK1 CLK2 CLK3 CLK4 CSF1R CSK CSNK1A1 CSNK1D CSNK1E CSNK1G1 CSNK1G2 CSNK1G3 CSNK2A1 CSNK2A2 CSNK2B DAPK1 DAPK2 DAPK3 DMPK DYRK1A DYRK2 DYRK3 EEF2K EGFR EIF2AK2 EPHA1 EPHA2 EPHA3 EPHA4 EPHA5 EPHA6 EPHA7 EPHA8 EPHB1 EPHB2 EPHB3 EPHB6 ERBB2 ERBB3 ERBB4 FER FGR FLT1 FYN GRK1 GRK2 GRK3 GRK4 GRK5 GRK6 GRK7 GSK3A GSK3B HASPIN HCK HIPK1 HIPK2 IKBKB IKBKE ILK INSR IRAK1 ITK JAK2 JAK3 KDR LATS1 LATS2 LCK LIMK1 LIMK2 LMTK2 LRRK2 LYN MAK MAP2K1 MAP2K2 MAP2K3 MAP2K4 MAP2K5 MAP2K6 MAP2K7 MAP3K1 MAP3K11 MAP3K2 MAP3K5 MAP3K6 MAP3K7 MAP3K8 MAP4K4 MAP4K5 MAPK1 MAPK10 MAPK11 MAPK12 MAPK13 MAPK14 MAPK15 MAPK3 MAPK6 MAPK7 MAPK8 MAPK9 MAPKAPK2 MAPKAPK3 MAPKAPK5 MARK1 MARK2 MARK3 MARK4 MATK MET MKNK1 MKNK2 MOK MOS MST1R MTOR MYLK NEK1 NEK2 NEK6 NLK NTRK1 NTRK2 NUAK1 NUAK2 PAK1 PAK2 PAK3 PAK4 PAK5 PAK6 PBK PDGFRB PDK1 PDK2 PDK3 PDK4 PDPK1 PIKFYVE PIM1 PIM2 PIM3 PKD1 PKD2 PKM PKN1 PLK1 PLK2 PLK3 PLK4 PRKAA1 PRKAA2 PRKACA PRKACB PRKACG PRKCA PRKCB PRKCD PRKCE PRKCG PRKCH PRKCI PRKCQ PRKCZ PRKD1 PRKD2 PRKDC PRKG1 PRKG2 PTK2 PTK6 RAF1 RET ROCK1 ROCK2 RPS6KA1 RPS6KA2 RPS6KA3 RPS6KA5 RPS6KB1 RPS6KB2 SGK1 SGK2 SGK3 SLK SMG1 SRC SRRM1 STK10 STK11 STK25 STK26 STK3 STK38 STK38L STK39 SYK TBK1 TEC TESK1 TGFBR2 TLK1 TLK2 TTK TXK TYK2 UHMK1 ULK1 ULK3 VRK1 WNK1 WNK2 YES1

Column: 41598_2022_8534_MOESM7_ESM.xlsx-TAC_Tr_vs_TAC_Vh_substrates-Substrate_Gene_Name
Caption: which regulates retention of the enzyme in the plasma membrane42, among other targets (Table **S6**)  Supplementary Information 7
Genes (695): ABCF1 ABI1 ABL2 ABLIM1 ACACA ACACB ACE ACLY ADAM17 ADCY6 ADD1 ADD2 ADD3 AIFM1 AKAP12 AKAP13 AKT1 AKT1S1 AKT2 ALYREF AMOT AMOTL2 ANKRD17 ANKRD28 ANP32B APBA1 APC APEX1 API5 ARAF ARFGAP3 ARFGEF2 ARHGAP17 ARHGAP21 ARHGAP24 ARHGAP29 ARHGEF12 ARHGEF6 ARHGEF7 ARID1A ARID4A ARNT ARPC1B ARRB1 ARVCF ASAP1 ATF2 ATF7 ATP5F1C ATRX ATXN1 ATXN2 AXIN1 BAD BAG3 BCKDHA BCKDK BCL9 BCL9L BCLAF1 BCOR BCR BIN1 BLVRA BRAF BRAP BRD4 BRF1 C5AR1 CACNB2 CAD CAMK2B CAMK2D CAMKK2 CAMSAP1 CAMSAP2 CANX CARHSP1 CAV2 CBX1 CBX3 CBY1 CCDC6 CCM2 CCND2 CCNK CCNT2 CCR1 CCR5 CCT2 CD2AP CD2BP2 CDC23 CDC26 CDC37 CDC42EP1 CDK12 CDK13 CDK16 CDK9 CDKN1B CEP170 CFL1 CHD4 CHMP2B CHRM2 CIC CLASP1 CLASP2 CLIP1 CLK3 CLTC COPS3 CPSF6 CREB1 CRIP2 CRK CRTC2 CRYAB CSNK1D CSNK1E CSNK2B CTNNA1 CTNNA3 CTNNB1 CTNND1 CTR9 CTTN DAAM2 DAP DAPK2 DBN1 DCK DDX24 DEK DES DIDO1 DKC1 DMD DMWD DNAJC5 DNM1L DOK1 DOP1B DPYSL2 DPYSL3 DSP DSTN DTD1 DYNC1H1 DYNC1I2 DYNC1LI1 DYNC1LI2 EEF1B2 EEF1D EEF2K EFHD2 EGFR EIF2B5 EIF2S2 EIF3A EIF3B EIF3C EIF4B EIF4E EIF4EBP1 EIF4ENIF1 EIF4G1 EIF4G3 EIF5B EIF6 EML3 ENO1 EPB41L1 EPB41L2 EPB41L3 EPHA2 EPS15 EPS15L1 EPS8 EPS8L2 ERC1 ERCC5 ERRFI1 ETV6 F11R FADD FAF1 FBN1 FBXO4 FHOD1 FLNA FLNC FNIP1 FOSL2 FOXO1 FOXO3 FRMD8 FRY FSCN1 FXR1 FXYD1 FYN G3BP2 GAB2 GAPDH GFPT1 GGA1 GIT2 GJA1 GLYR1 GNG12 GOLGA4 GOLPH3 GPS1 GRB10 GRB14 GSK3A GSK3B GTF2F2 GYS1 H1-3 H1-4 HDAC1 HDAC2 HDAC4 HDAC7 HDLBP HERC2 HMGN1 HNRNPA0 HNRNPA1 HNRNPC HNRNPD HNRNPK HNRNPUL1 HSF1 HSP90AA1 HSP90AB1 HSP90B1 HSPA4 HSPA8 HSPB1 HSPB6 HSPB8 HSPD1 HUWE1 IFIH1 IGF2R IKBKB IL6ST ILF3 INTS1 IQGAP2 IQSEC1 IRF3 IRS1 IRS2 ISCU ITIH2 ITSN1 IVNS1ABP IWS1 JAK2 JPH1 JUN JUP KCNB1 KCNH2 KCNJ3 KCNJ8 KCNQ1 KCTD10 KLC2 KLF3 KSR1 LARP1 LARP4B LASP1 LATS1 LBR LCP1 LEO1 LIG3 LIN52 LIPE LLGL2 LMNA LMTK2 LRBA LRP1 LSP1 LYN MAP1B MAP2 MAP2K2 MAP2K4 MAP3K1 MAP3K11 MAP3K2 MAP3K4 MAP3K5 MAP3K7 MAP3K8 MAP4 MAP4K2 MAP4K5 MAPK1 MAPK14 MAPK3 MAPK8IP3 MAPRE1 MAPRE3 MAPT MARCKS MARCKSL1 MARK2 MATR3 MAVS MAX MBD3 MCL1 MCM2 MCM4 MCRIP1 MDH1 MEF2A MEF2C MEF2D MEIS1 MIA3 MICALL1 MID1 MINK1 MKNK1 MLXIPL MNAT1 MSN MTA1 MTA2 MTDH MTMR1 MTMR2 MTOR MYBPC3 MYH9 MYL2 MYLK MYO18A NAB2 NAGK NAP1L4 NCBP1 NCK1 NCOA2 NCOA3 NCOA5 NCOR1 NCOR2 NDRG1 NDRG2 NEDD4L NEK1 NES NF1 NF2 NFKB2 NGEF NHERF1 NMT1 NOLC1 NOP56 NOS3 NPM1 NR3C1 NSFL1C NUCKS1 NUDC NUMB NUP107 OCIAD1 OPTN OSBP OSBPL11 OXSR1 PA2G4 PABIR1 PACS1 PACSIN2 PAK2 PAK4 PALLD PARD3 PARN PARVA PATL1 PCM1 PCYT1A PDAP1 PDCD4 PDCD5 PDCL PDE3A PDE4A PDE4D PDE7B PDE8A PDHA1 PDIA6 PDPK1 PEA15 PEBP1 PECAM1 PFKFB2 PGAM1 PGK1 PGM2L1 PHF6 PHKA2 PHKB PHLDB1 PI4K2A PIAS1 PIK3C2A PIP5K1C PITPNB PKD2 PKM PKN2 PLA2G4A PLCB3 PLCD3 PLCG1 PLEKHA2 PLN PML POLD3 POLL POLR2A PPIG PPM1J PPP1R12A PPP1R13L PPP1R14A PPP1R1A PPP1R2 PPP1R3A PPP1R3C PPP1R7 PPP2R5A PRKAA1 PRKAA2 PRKAB1 PRKAB2 PRKACA PRKAG2 PRKAR1A PRKAR2A PRKAR2B PRKCA PRKCD PRKCE PRKCH PRKCQ PRKD1 PRKD2 PRKRA PRPF3 PRPF31 PRPF38B PSMA5 PSMC3 PSMC4 PSMD11 PSMD9 PSMF1 PTDSS2 PTK2 PTK2B PTPN12 PTS PTTG1 PURB PXN PYGB PYGM RAB3IP RABEP1 RAD9A RAF1 RALBP1 RALGAPA2 RALY RAN RANBP10 RANBP2 RANBP3 RANGAP1 RAPGEF2 RASGRF2 RASGRP2 RB1 RBBP6 RBL2 RBM10 RBM14 RBM15 RBM17 RBM39 RCC1 RCSD1 REM1 RGL3 RICTOR RIF1 RNMT ROCK2 RPLP1 RPRD1B RPS2 RPS27 RPS3 RPS6 RPS6KA3 RPS6KA4 RPS6KB1 RPS8 RPTOR RRAD RRAS2 RRN3 RRP15 RTKN RTN4 RUSC2 RYR2 S100A13 SAFB SBF1 SCN5A SCRIB SDCBP SERBP1 SF3B1 SGK3 SGTA SH3GL1 SH3KBP1 SIN3A SIRT1 SIRT2 SLAIN2 SLC12A2 SLC12A4 SLC12A7 SLC25A4 SLC2A4 SLC4A1 SLC9A1 SLK SLTM SMAD2 SMAD3 SMC3 SMG6 SNAP23 SNAPIN SND1 SNTA1 SNTB1 SNW1 SNX1 SNX17 SNX2 SON SORBS1 SORBS3 SORT1 SOS1 SPAG9 SPAST SPHK2 SPRED1 SPTBN1 SQSTM1 SRF SRRM1 SRRM2 SSH1 SSR1 STARD10 STAT3 STAT5A STAT5B STIM1 STK10 STK11 STK11IP STK38 STK39 STMN1 STRN3 STX4 STX6 STXBP4 SUDS3 SUMO1 SUN2 SUPT5H SUPT6H SVIL SYN1 TACC1 TAF12 TAF3 TAGLN2 TALDO1 TAOK1 TARDBP TAX1BP1 TBC1D1 TBC1D25 TBC1D4 TCAP TCEA1 TERF2 TERF2IP TFPT TFRC TGFB1I1 TH THRAP3 TIAM1 TJP1 TJP2 TNIK TNIP1 TNNI3 TOR1AIP1 TPD52 TPD52L1 TPM1 TPPP TPR TRA2B TRIM28 TRIM3 TRIP12 TRPC6 TSC1 TSC2 TTN TTYH3 U2AF2 UBA1 UBAP2L UBXN1 UCKL1 UIMC1 ULK1 ULK3 UPF1 USP10 USP16 USP20 USP39 USP4 USP8 UVRAG VAMP3 VAMP4 VASP VCL VCP VDAC1 VIM WASL WDR48 WDR77 WFS1 WIPF1 WNK1 WNK4 WRNIP1 WWTR1 YAP1 YBX1 YES1 YWHAZ ZBTB7A ZC3H14 ZC3HC1 ZFP36L1 ZFYVE16 ZYX
